Source: Rummagene, which extracts columns of genes from supplementary tables. Genes are given as human symbols even where the study used another organism, and not in the table's order.

Genes (22): CTSH, MUC1, FOXO1, CDC42, PPL, ITGB1, COL4A1, BPIFB1, MDM2, LCP1, SKIC8, HSPA9, GPX3, PAX8, XRCC6, SSB, MUC5AC, PGR, HSD17B2, HSPA2, MYH10, RNASE1
Column: Table_2.docx-0-Supplemental_Table_2_Primers_used_throughout_this_study
Caption: calculated using the comparative cycle threshold method (ΔΔCt). Primer sequences used are summarized in **Supplemental Table 2**  Click here for additional data file

Genes (19): NPC2, TMEM132A, MUC5AC, DNASE2, PLTP, RNASE1, QSOX1, LOX, CTPS1, PPL, B4GALT1, BPIFB1, PVR, GNS, CD55, LCP1, CTSH, LAMC2, CLU
Column: Table_4.xlsx-Supp_2-Unnamed_4
Caption: IOF, compared to fertile IOF ( Figures 5A, B ; Supplemental Tables 3 and **4**)  Click here for additional data file

Genes (125): CHMP1B, GANAB, PSAT1, NRP1, NUCLEOLIN, VPS4B, RAP1B, RHOA, PRKAR1A, MYO1D, SKIC8, SORD, XRCC6, TUBB3, PSMC1, ATP1B1, ATIC, BDH2, CALR, CHMP3, HPRT1, SMS, MDH2, ANXA4, RRAS2, SLK, GNAS, HK1, NQO1, PA2G4, PSMB5, LTA4H, DCPH1, RPL15, PPP1CB, SERPINB1, GALK1, ACO2, RHPN2, TALDO1, PIR, SSB, ARHGAP18, RPL22, PSMA2, BROX, TKT, DDAH1, VPS26A, DPP4, ALDH9A1, GNB1, RCC2, GAPDH, PSMA3, RPL7, MYO1B, CNDP2, NRAS, ARPC1B, PFAS, VPS29, MSN, HDGF, RPL18, APEX1, QNG1, HSPA9, RPL18A, DDB1, STXBP2, RALB, PDXK, ACTR2, MYH10, PSMA4, TPPP3, FRK, CAD, TXNRD1, ADH5, EPS8L2, PFN2, RNPEP, EZR, PSMB4, CNP, MAT2A, SLC44A4, NAXE, CHMP2A, RPL10A, ALDH3B1, KLK6, GNA13, RAB35, GNA11, HNRNPAB, SPTAN1, PSMA5, IDO1, PSMA1, HSPA2, PSMB1, ENOPH1, GNAI2, CBX3, RAP1A, CHMP5, MPST, FKBP3, RP2, NUTF2, TAOK1, GNAI1, RPL4, GSTP1, APEH, PSMA7, PNP, RPL31, CHMP4A, MYADM, HNRNPD, ANP32B
Column: Table_3.xlsx-Supp_1-Unnamed_4
Caption: proteins increased in infertile IOF, compared to fertile IOF ( Figures 5A, B ; **Supplemental Tables 3**)  Click here for additional data file

Paper: PMC9794621
